Source: Rummagene, which extracts columns of genes from supplementary tables. Genes are given as human symbols even where the study used another organism, and not in the table's order.

Genes (96): ABCB11, ABL1, ABRAXAS1, AKT1, ALK, ANK1, ATM, ATRIP, AXIN1, BCOR, BLM, CAMTA1, CCNB1IP1, CCND1, CDK4, CDKN1A, CENPS, CHEK1, CIITA, CRLF2, CXCR4, CYP2C19, DCLRE1B, DIS3, DNMT3A, EIF4A2, EPHA3, EPHA7, ERBB2, ERCC1, ETV6, EZR, FAAP24, FANCL, FAT1, FH, FLT3, FRK, GFI1, GNAS, HDAC1, HES1, HLA-A, HOOK3, INPP4B, JUN, KIT, LASP1, MAP2K2, MAP3K1, MBD4, MDM2, MSH2, MTAP, MTOR, NBN, NEIL2, NFE2L2, NPM1, NTRK1, PARP4, PAX3, PAX8, PIK3R1, PIK3R3, PMS2, POLD1, POLE, POLN, PPP4R3B, PSIP1, PTEN, RAD23A, RAD9A, RAF1, RANBP2, RET, RFC1, RIT1, RNF8, SERPINB3, SLC34A2, SLX4, SMARCB1, SOX9, SRC, TBX3, TFE3, TIMELESS, TOP3B, TYK2, UBE2V2, WT1, XRCC2, ZBTB16, ZNF479
Column: mmc1.docx-2-Immunotherapy-related_genes

Genes (98): ABI1, ABRAXAS1, AEN, ALK, APOBEC3B, ATM, ATR, ATRX, AXL, BCORL1, BCR, BMPR1A, CANT1, CCND2, CCND3, CDK6, CDKN1C, CETN2, CHEK2, CLIP1, CRNKL1, CYLD, DCLRE1C, DIS3L2, DPYD, EGFR, ELANE, EPHB1, ERBB2, ERCC2, EWSR1, FAH, FAN1, FANCA, FANCM, FBXW7, FLCN, FLT4, FUBP1, GJB2, HDAC2, HEY1, HFM1, HLA-B, HOXA11, JAK1, KCNJ5, KMT2A, LATS1, MAPK1, MCL1, MDC1, MDM4, MEN1, MSH3, MYB, MYC, NEIL3, NF1, NFIB, NRG3, NTRK2, PAX7, PCNA, PDGFB, PIK3R2, PIM1, POLD1, POLE, POLE2, POLQ, PPP6C, PTK2, RAC1, RAD23B, RAD9B, RAP1GDS1, RB1, RFC2, RICTOR, RNF213, RPA1, SETBP1, SLC45A3, SMARCA4, SMO, SPEN, STAG2, TCF3, TMEM127, TMPRSS2, TOPBP1, U2AF1, UNG, XRCC2, XRCC3, ZNF703, ZNRF3
Column: mmc1.docx-2-Immunotherapy-related_genes_1

Genes (92): ACKR3, AKT1, ALKBH2, APC, AREG, ATR, AURKA, B2M, BARD1, BIRC3, BRAF, CARD11, CCNE1, CD274, CDKN2A, CDKN2C, CHAF1A, CLTCL1, CRBN, CRTC1, CYP17A1, DDB1, DKC1, ELF3, EPS15, ERBB3, ERCC3, FAM135B, FANCA, FANCC, FEN1, FGF3, FGFR1, FLT3, FOXA1, FUS, GNA13, HFE, HGF, HLA-C, HLTF, HUS1B, JAK2, KDM5A, LATS2, MAX, MDM2, MET, MGMT, MLH1, MSH4, MYCL, MYCN, NF2, NHEJ1, NHP2, NSD2, NTRK3, PDGFB, PDPK1, PEDS1, PER1, PLCG2, PLXNB1, POLE, POLE3, PPP4R1, PRCC, PTEN, PTK6, RAD50, RASA1, RBBP8, RET, RFC3, RNF43, RPA2, RPS6KA3, SF3B1, SLIT2, SMUG1, SPOP, SPTA1, STK11, TCF7L2, TP53, TPMT, UROD, USP1, XRCC4, YWHAE, ZNF750
Column: mmc1.docx-2-Immunotherapy-related_genes_2

Genes (89): ACSL3, AKT2, ALKBH3, ARAF, ARHGAP5, BARD1, BAZ1A, BIRC5, BLM, BRCA1, CARS1, CCNO, CD74, CDK12, CDX2, CHEK1, CNBP, CRTC3, CSF1R, CYSLTR2, DDB2, DNM2, ELF4, ERBB4, ERC1, ERCC4, FAM47C, FANCB, FANCD2, FGF19, FGF4, FGFR2, FRS2, G6PD, GEN1, GPC3, HIF1A, HMGB1, HOXB13, HRAS, IKBKE, JAK3, KDM5C, LCK, MDM4, MECOM, MITF, MLH1, MRE11, MSH5, MYB, MYD88, NBN, NME1, NRAS, NSD3, NTHL1, PALB2, PDGFRA, PER2, PLXNA1, PMS1, POLE4, POT1, PPP4R2, PRDM1, PRKAR1A, PTPN11, RAD50, RAD51, RBM10, RBX1, RFC4, ROS1, RPA3, RPS6KB1, SFPQ, SMAD2, SPO11, SPRED1, STK11, SYK, TCL1A, TNFAIP3, TP53BP1, UGT1A1, USP6, UVSSA, XRCC5
Column: mmc1.docx-2-Immunotherapy-related_genes_3

Genes (89): ACVR1, AKT3, APEX1, ARID1A, ARID1B, BCL10, BCL2L11, BMP5, BRCA1, BRCA2, CASP8, CD79A, CDK4, CEBPA, CHEK2, CNOT3, CSF3R, CTNNB1, DAXX, DMC1, DNMT1, EGFR, ELK4, ERCC3, ERCC5, EREG, FANCC, FANCG, FAS, FGF3, FGFR1, FGFR3, GALNT12, GEN1, GRB2, GTF2H1, HIP1, HRAS, HUS1, IKZF1, JAK2, KDM6A, KDR, LEF1, MED12, MET, MLH1, MLH3, MSH2, MSH6, MYOD1, NAB2, NF1, NONO, NT5C2, NTRK1, NUDT1, PBRM1, PDGFRB, PER3, PML, PMS2, POLG, POU2AF1, PPP4R4, PRDM16, PRSS1, PTPN13, RAD51B, RDM1, RFC5, RFWD3, RPA4, RPTOR, RUNX1, SDHA, SGK1, SMAD3, SPRTN, SRGAP3, STK11, SUFU, TEAD2, TERT, TOP2A, TREX1, USP8, WDR48, XRCC6
Column: mmc1.docx-2-Unnamed_4

Genes (88): ACVR1B, ALK, APEX2, ARID2, ATM, BCL11A, BRAF, BRCA2, BRD4, BRIP1, CBFA2T3, CD79B, CDK6, CENPX, CLK2, COL7A1, CTCF, CTNNB1, DDIT3, DDR2, DNTT, DOCK8, ELL, ERBB2, ERCC6, ERF, ERRFI1, FANCD2, FAT4, FBXW7, FGF4, FGFR2, FGFR4, GAS7, GLI1, GREM1, GTF2H3, H3C2, IDH1, IL6ST, KDR, KEAP1, KLF4, LIFR, MEF2B, MLH1, MMS19, MRE11, MSH6, MUS81, NAB2, NF2, NOP10, NOTCH2, NTRK2, NUP93, OGG1, PCDH9, PHF6, PMS2, PNKP, POLH, POU5F1, PRDM9, PRKDC, PTCH1, PTPRD, RAD51C, RAD51D, RAF1, RECQL, RGS7, RIF1, RRM2B, RUNX1T1, RXRA, SDHB, SH2B3, SMARCA1, SRSF2, TDG, TET1, TET2, TP53, TP63, TREX2, WAS, WRN
Column: mmc1.docx-2-Unnamed_5

Genes (86): ACVR2A, APC, APLF, ARNT, ATR, BCL11B, BRCA1, BRIP1, BTG1, CBFB, CCND1, CDH10, CDKN1B, CHD2, CREB3L1, CTNND2, CUL3, DDR2, DDX10, DNMT3A, DROSHA, DUT, ELOA, ERBB4, ERCC8, ESR1, ETNK1, FANCE, FES, FGF19, FGFR3, FLT3, GATA1, GLI2, GRIN2A, GTF2H4, HMBS, IDH2, IRS2, JAK1, KIT, KMT2A, LIG1, LMNA, MGA, MLH3, MNAT1, MSH2, MUTYH, NCOA3, NFKBIA, NOTCH1, NR4A3, PAK1, PALB2, PDCD1LG2, PHOX2B, POLB, POLD1, POLI, PPARG, PREX2, PRPF19, PTEN, PTPRT, RAD51D, RAD54L, RARA, RECQL4, RHBDF2, RMI1, SBDS, SDHC, SEM1, SETD2, SH2D1A, SMARCA2, SRY, TDP1, TFE3, TP53, TRAF7, TSC1, UBE2A, WIF1, XAB2
Column: mmc1.docx-2-Unnamed_6

Genes (87): AFF3, APTX, AR, ASXL1, AXIN2, BCL2, BRCA2, BUB1B, CBL, CCNH, CD274, CDH11, CDKN2A, CHD4, CREB3L2, CTR9, CUL4A, DDX3X, DICER1, EBF1, EGFR, EME1, EMSY, ETV1, ETV6, EXO1, EZH2, FANCF, FGFR1, FGFR4, FHIT, FUS, GATA2, GLI3, GSK3B, GTF2H5, HMGA2, IGF1R, ITGAV, JAK2, KMT2C, KRAS, LIG3, LMO1, MLLT3, MPG, MRE11, MSH6, NABP2, NCOR1, NKX2-1, NOTCH2, NTRK1, PARP1, PAX3, PBRM1, PDCD1LG2, PDGFRA, PICALM, POLD1, POLE, POLK, PPM1D, PRF1, PTEN, QKI, RAD50, RAD52, RAF1, RECQL5, RET, RHEB, RMI2, SDC4, SDHD, SETMAR, SHOC2, SMARCA4, SOCS1, STAT3, TDP2, TGFBR1, TRIM37, TSC2, UBE2B, XPA, XPO1
Column: mmc1.docx-2-Unnamed_7

Genes (88): AFF4, ARAF, ATM, ATP1A1, BAP1, BCL2L1, BRIP1, CACNA1D, CBLB, CDC73, CDK12, CDK2, CDKN2B, CHEK1, CHIC2, CREBBP, CUL1, CUL5, DDX5, EED, EGFR, EME2, EP300, EPCAM, ETV4, EXT1, FAAP100, FANCE, FANCG, FGFR2, FLCN, FOXL2, GATA3, GNA11, GSTT1, H2AX, HEY1, HNF1A, IGF2, ITK, KEAP1, KMT2D, LIG4, LRP1B, LZTR1, MLST8, MPLKIP, MSH2, MTOR, NBN, NCOR2, NOTCH3, NRAS, NTRK2, PARP2, PAX5, PDCD1LG2, PDGFRA, PDGFRB, PIK3CB, POLD3, POLL, PPP2R1A, PPP2R2A, PRKACA, RAD1, RAD21, RAD51C, RAD54B, RARA, REV1, RHOA, RNF168, ROS1, SDHAF2, SHPRH, SLC25A13, SMAD4, SMARCB1, SOS1, SUZ12, TELO2, TGFBR2, TSHR, UBE2N, VEGFA, XPC, YAP1
Column: mmc1.docx-2-Unnamed_8

Genes (87): AMER1, ARID1A, ATP2B3, ATR, BARD1, BCL6, BTK, CALR, CCDC6, CDH1, CDK7, CDK8, CHD1, CHEK2, CIC, CRKL, CUX1, DCLRE1A, DDX6, EIF3E, ENDOV, EPAS1, EPCAM, EPHA2, ETV5, EXT2, FAAP20, FANCI, FANCL, FGFR3, FLT1, FOXP1, GBA1, GNAQ, H3-3A, HELQ, HNRNPA2B1, IL7R, JAK2, JMJD1C, KNL1, KRAS, MAD2L2, MAP2K1, MAP2K4, MPL, MRE11, MSH6, MUTYH, NDRG1, NEIL1, NOTCH4, NRG1, NUTM1, PARP3, PAX7, PIK3CA, PIK3CD, PMS2, POLD4, POLM, PPP4R3A, PRKCH, PTCH1, RAD18, RAD51D, RAD54L, RAD54L2, RB1, REV3L, RHOH, RNF4, SERPINA1, SLC29A1, SLX1A, SMARCA4, SMO, SOX2, SS18, TBL1XR1, THBS2, TOP3A, TSPAN31, UBE2T, VHL, XRCC1, ZFHX3
Column: mmc1.docx-2-Unnamed_9

Paper: PMC12701673
